Paper: PMC5817089
Source: Rummagene, which extracts columns of genes from supplementary tables. Genes are given as human symbols even where the study used another organism, and not in the table's order.

Column: DataSheet1.XLSX-Sheet1-Unnamed_5
Caption: analyses were conducted on these human and monkey DNA methylation data (Chopra et al., 20**1**)  Click here for additional data file
Genes (1659): A1BG, AACS, AARD, ABCC12, ABTB2, ACAD9, ACAP1, ACKR3, ACKR5, ACMSD, ACP7, ACSL1, ACSS3, ACTL7B, ACTL9, ACTN2, ACTN3, ADAM18, ADAMTS10, ADAMTS20, ADAMTS3, ADAMTS6, ADAP1, ADCY9, ADGRA1, ADGRA3, ADGRB1, ADGRD1, ADH1C, ADNP2, AEBP1, AGA, AGAP6, AGBL4, AHDC1, AHNAK2, AHSG, AHSP, AIG1, AIP, AKR7A3, ALAD, ALDH7A1, ALOX12B, ALOX5, ALPI, ALPL, AMBRA1, AMDHD1, ANAPC2, ANGEL2, ANGPT1, ANKDD1A, ANKFN1, ANKFY1, ANKRD11, ANKRD30B, ANKRD33B, ANKRD35, ANKRD45, ANO4, ANP32A, ANP32B, AP5S1, AP5Z1, APBB1IP, APCDD1L, APOB, APOBEC3A, APOC1, APOE, APOF, APPL2, AQP5, ARGLU1, ARHGAP18, ARHGAP21, ARHGDIA, ARHGEF10, ARHGEF15, ARHGEF16, ARHGEF19, ARHGEF26, ARHGEF28, ARHGEF3, ARID3A, ARID3B, ARID5A, ARL14EP, ARL2, ARL4C, ARMH1, ARMH4, ARNT2, ARPC1B, ARVCF, AS3MT, ASB16, ASIC2, ASIP, ASPHD1, ASPSCR1, ASTL, ASXL2, ATAD3B, ATAD5, ATAT1, ATG4D, ATG5, ATP10A, ATP12A, ATP4B, ATP6V0D1, ATP6V1A, ATP8A2, ATP9B, B3GALNT2, B4GALT7, BAMBI, BBS5, BCL2L10, BDKRB1, BDP1, BEAN1, BEND3, BEST2, BHLHA15, BHLHA9, BICDL2, BLOC1S4, BMP6, BMP7, BMP8A, BMPER, BMPR1B, BNC1, BNIP3, BOP1, BPIFB1, BRCA2, BRD10, BRF2, BRK1, BTBD10, BTBD19, BTBD2, BTNL9, C11orf42, C11orf65, C12orf75, C14orf180, C1GALT1, C1QL1, C1QL4, C20orf96, C22orf15, C2CD2L, C2CD4A, C2orf69, C3orf52, C4BPA, C5AR1, C6orf15, C7orf57, CA6, CABP1, CACHD1, CACNA1B, CACNA2D4, CALY, CAMKMT, CAMTA1, CAPN1, CAPN11, CAPN8, CAPS2, CARD10, CARD11, CARD6, CARMIL2, CASKIN1, CASR, CATSPER1, CATSPERQ, CAVIN1, CAVIN3, CBARP, CBLB, CBLN4, CBS, CC2D1B, CCDC102A, CCDC116, CCDC12, CCDC126, CCDC170, CCDC172, CCDC185, CCDC33, CCDC40, CCDC60, CCDC63, CCDC88C, CCDC9, CCDC91, CCER1, CCL2, CCL22, CCM2L, CCN2, CCNB2, CCND2, CCNI, CCSER1, CCSER2, CD160, CD1D, CD22, CD70, CD72, CD81, CDA, CDC20, CDC23, CDC42EP2, CDC42EP3, CDC42EP5, CDC73, CDH4, CDH8, CDK6, CDK8, CDPF1, CEACAM5, CELSR3, CENPF, CENPT, CEP72, CERCAM, CERS6, CFAP410, CFAP45, CFAP74, CFAP77, CFAP92, CFAP95, CFD, CGAS, CGN, CH25H, CHCHD2, CHD5, CHD8, CHERP, CHL1, CHMP4B, CHMP4C, CHRD, CHRM4, CHRNA10, CHRNA2, CHRNG, CHST1, CHST13, CHST14, CHST6, CIB4, CIITA, CISD1, CKS2, CLBA1, CLCN1, CLDN23, CLDN6, CLDND2, CLEC16A, CLEC18B, CLEC18C, CLEC4F, CLEC4G, CLK4, CLMP, CLPTM1, CMC2, CMTM2, CMYA5, CNGB1, CNNM1, CNNM4, CNOT12, CNTN4, COIL, COL14A1, COL15A1, COL16A1, COL1A1, COL21A1, COL22A1, COL24A1, COL4A1, COL5A2, COL5A3, COLGALT1, COMTD1, COPS7B, COPZ1, COQ10B, COQ2, CORIN, CORO6, COX4I2, COX6B1, COX7A1, CPAMD8, CPXM2, CRABP2, CRACDL, CRADD, CRBN, CREB3L2, CREB3L3, CREB5, CRIP3, CROCC, CRYGA, CRYL1, CSMD1, CSNK1G2, CT45A1, CTBS, CTCFL, CTNNA1, CTPS1, CTRB2, CTSF, CTU1, CUL2, CUL4B, CX3CL1, CXCL17, CXCR1, CXXC5, CYP11B2, CYP26B1, CYP26C1, CYP27B1, CYP2E1, CYTH3, DAPK2, DBT, DCAF7, DCTN5, DCTN6, DDIT3, DDIT4L, DDOST, DDX39A, DDX43, DDX60L, DENND3, DENND5B, DGAT2, DGCR6, DHFR2, DHH, DHRS13, DHX32, DHX33, DIO3, DIP2C, DIPK1B, DLGAP2, DLK1, DNAH10, DNAH17, DNAI2, DNAJB6, DNAJC15, DNAJC18, DNAJC8, DNALI1, DNHD1, DOCK1, DOCK4, DOCK5, DOK4, DPP9, DPPA5, DPRX, DPYSL5, DRC1, DRC11, DRC12, DRD5, DRG1, DSCAML1, DSCC1, DSG2, DTX1, DUSP12, DUSP22, DUSP4, DVL1, DVL2, DYNLT5, EBF1, EBF2, EBF3, ECE1, ECHS1, ECPAS, EDAR, EEFSEC, EEPD1, EFCAB10, EFCAB12, EFHD1, EGLN3, EHBP1L1, EHD3, EHMT1, EIF2AK4, EIF3A, EIF5, EIF5A2, EIPR1, ELANE, ELOA, ELP3, EMC3, EMP2, EMX1, ENPEP, ENPP6, ENTPD3, EP300, EPB41L3, EPHA2, EPHB3, ERCC6, ERGIC2, ERICH1, ERICH6B, ERMARD, ERN1, ERN2, ESAM, ESPN, ESRRA, ETNK2, ETS1, ETV5, EXOC3, EXOC3L2, EXOC3L4, EXOC6, F10, F13A1, F2R, FAABTP, FAM107B, FAM110B, FAM124A, FAM161A, FAM167B, FAM171A2, FAM184B, FAM193A, FAM20B, FAM219A, FAM228A, FAM47E, FAM50B, FAM53B, FAM81A, FAM8A1, FANK1, FARSA, FBF1, FBLIM1, FBN2, FBRSL1, FBXL14, FBXL15, FBXL18, FBXL19, FBXO17, FBXO32, FBXW2, FBXW5, FBXW9, FCGBP, FEM1A, FERD3L, FFAR3, FGD4, FGD5, FGF17, FGFBP2, FHAD1, FIGNL2, FILIP1, FITM1, FLCN, FLT3LG, FLVCR2, FMN1, FMN2, FNDC1, FNDC3A, FOXD4L1, FOXD4L3, FOXH1, FOXK1, FOXL2NB, FOXS1, FRG2C, FRK, FRMD3, FSCN1, FSD1, FSTL3, FTH1, FTHL17, FTMT, FTO, FUBP1, FZD1, G0S2, GAB4, GADL1, GALK1, GALNS, GALNT17, GALNT18, GALNT3, GALNT5, GALNT9, GALR2, GAPDH, GARRE1, GAS2L2, GAS7, GATA4, GATB, GCAT, GCM2, GDA, GDF6, GFPT1, GINM1, GJC3, GLB1L, GLB1L3, GLDC, GLIPR1L2, GLIS1, GLIS3, GLS2, GLT1D1, GLT8D2, GLTP, GMCL1, GMCL2, GMFG, GMIP, GMPR, GNAI3, GNB1L, GNG7, GNG8, GNPNAT1, GOLGA3, GOLGA6C, GORASP2, GP1BA, GPAA1, GPANK1, GPC2, GPC4, GPD1, GPR157, GPR160, GPR161, GPR4, GPR6, GPR62, GPR78, GPRC5C, GPX6, GRAMD1C, GRB10, GRB14, GREB1, GREB1L, GREM2, GRHL2, GRIK3, GRIN2C, GRIN2D, GRK3, GRK5, GRM4, GRM6, GRWD1, GSC, GSC2, GSDMD, GTF2E2, GUCA1A, H2AC16, H2AC25, H2BC3, H2BC5, H3C3, H4C6, HAND1, HAS3, HBM, HCAR1, HDAC4, HECW1, HES5, HFE, HHEX, HINT3, HLA-B, HLA-DMB, HLA-DOA, HLA-E, HLA-G, HLCS, HMCN1, HNRNPH1, HNRNPUL2, HORMAD2, HOXA3, HOXA9, HOXB2, HOXB8, HOXD4, HOXD9, HPF1, HRH1, HSD17B4, HSH2D, HSPA12B, HSPA1L, HSPA6, HTR1B, HTR6, HUNK, HUWE1, HYDIN, ID3, IDH2, IER3, IFIT5, IFITM2, IFITM5, IFNGR2, IGF1R, IGF2BP3, IGF2R, IGLON5, IGSF22, IGSF9B, IK, IKBKE, IKZF1, IL12A, IL12RB2, IL17B, IL17C, IL17D, IL17RA, IL20, IL27, IL38, ILDR1, IMP3, IMPG1, INA, INPP5A, INSC, INSM2, INTS10, IQCF2, IQSEC1, IRAK2, IRF6, IRX3, IRX4, ISM1, ITGA10, ITGAD, ITGAX, ITGB5, ITIH6, ITPKB, IWS1, JAG1, JAK3, JAKMIP2, JAKMIP3, JPH2, JPH3, JSRP1, KANK1, KATNAL1, KCNAB3, KCNF1, KCNG2, KCNH3, KCNH4, KCNIP3, KCNJ12, KCNK4, KCNK9, KCNN3, KCNQ1, KCNT1, KCTD13, KCTD14, KCTD6, KDELR1, KDM4B, KDM6B, KEL, KHDC1L, KIAA0513, KIAA1217, KICS2, KIF19, KIF1B, KIF6, KIF7, KIFC2, KISS1, KISS1R, KLC3, KLF14, KLF15, KLF16, KLF7, KLHDC7B, KLHDC8A, KLHDC8B, KLHL14, KLHL29, KLHL33, KLRG2, KNDC1, KPRP, KRT12, KRT17, KRT33A, KSR2, LAMB1, LAMB2, LARP4B, LASP1, LCE2C, LCE3A, LCN10, LCN6, LCN9, LDAF1, LEP, LGALS1, LGALS3BP, LGALS7B, LGR4, LHX1, LHX2, LIME1, LIN28A, LIN9, LINGO1, LINGO3, LIPE, LMAN2, LMTK1, LNPEP, LONP2, LOXL1, LOXL2, LPAR4, LPGAT1, LRFN2, LRIT1, LRP5, LRRC56, LRRC8E, LRRFIP1, LRRK1, LSM3, LSMEM2, LTBP2, LTO1, LYL1, LYPD5, LYPLA1, LZTS2, MACROD1, MACROH2A2, MAGEB2, MAGEB4, MAGEF1, MAML2, MAN1C1, MAN2A1, MAP2K2, MAP2K3, MAP3K8, MAP3K9, MAPK4, MARCO, MARK1, MAST1, MAST3, MAT2A, MBD3, MBD3L1, MBTPS1, MCC, MCF2L, MCOLN2, MCUB, MDC1, MDFI, MEAK7, MED13, MED13L, MED27, MEDAG, MEGF11, MEGF6, MEIOC, MESP1, METRNL, METTL16, MFSD2B, MFSD6L, MGAT5, MICA, MICALL2, MIER3, MLST8, MMEL1, MMP15, MMP21, MND1, MNT, MOGAT3, MON1B, MON2, MORN3, MPHOSPH9, MPI, MPO, MPPED1, MRFAP1, MRFAP1L1, MRGPRD, MRPL28, MRPL38, MRPL44, MRPS22, MRPS23, MRS2, MS4A10, MT1X, MTA2, MTA3, MTCL3, MTHFS, MTMR7, MUC12, MUC5B, MUL1, MYBPC2, MYC, MYH7B, MYLK4, MYO16, MYO18B, MYO1F, MYO5C, MYOG, MYORG, MYRF, N4BP3, NAB2, NABP2, NAGS, NANOG, NAP1L4, NAPSA, NAT14, NAXE, NCCRP1, NCOR1, NDUFA5, NDUFA6, NDUFS7, NDUFS8, NEK2, NEK7, NEK8, NEK9, NELFE, NEMP2, NES, NEURL1, NEUROG1, NEXN, NFE2L3, NGFR, NHSL3, NIPSNAP1, NKAIN3, NKAPL, NKD2, NKX2-3, NKX2-8, NKX6-3, NLGN2, NLRP4, NLRP9, NMU, NOB1, NOD2, NOL3, NOL7, NOP53, NOTCH4, NOTUM, NPEPPS, NPFFR1, NPHS1, NPHS2, NPM2, NPPA, NR5A1, NRG1, NRN1, NRSN1, NSUN4, NSUN7, NTM, NTN1, NUAK1, NUCB1, NUCKS1, NUDT17, NUMA1, NUP93, NUTM2A, NWD2, NXPH2, NYAP2, OAT, OAZ2, OBSL1, OCM, ODAD3, OOEP, OPCML, OPN5, OPRD1, OPTC, OR10H3, OR11H4, OR1B1, OR4A5, OR52N5, OR56A5, ORAI3, OTOA, OTOP1, OTOP3, OTUD3, OTULIN, OTX1, P2RX4, PABPC1L, PABPC3, PADI3, PAH, PANK4, PANX1, PANX3, PAQR5, PARD3, PARP8, PARS2, PASK, PAX1, PAX4, PAX6, PBX2, PCARE, PCIF1, PCNX1, PCNX4, PCOLCE, PCSK4, PCSK9, PDCD6, PDCL2, PDE11A, PDGFRA, PDGFRB, PDK2, PDLIM1, PDRG1, PDSS1, PDX1, PDXDC1, PEF1, PELP1, PER3, PEX14, PEX6, PFKP, PGAM2, PGD, PGGT1B, PGLYRP2, PGM5, PGP, PHAF1, PHC2, PHC3, PHETA1, PHLPP2, PIEZO1, PIGV, PIK3AP1, PIK3CD, PIK3R2, PIP4P2, PIP5KL1, PITRM1, PITX1, PITX3, PIWIL1, PJA2, PKP3, PLA2G12A, PLEKHA1, PLEKHA7, PLEKHG1, PLEKHG4B, PLEKHM3, PLK1, PLPPR1, PLXDC2, PLXNA3, PLXND1, PMPCB, PNMA1, PNO1, PODXL2, POGLUT3, POLR2H, POLR2J, POLR3E, POM121C, PON3, POP7, POTEE, POTEF, POU2AF1, POU5F1, PPFIA3, PPL, PPM1D, PPP1R14A, PPP4R2, PRAM1, PRDM11, PRDM14, PRDM9, PREP, PRKAR2B, PRKCA, PRKCG, PRKCH, PRKRIP1, PRMT2IP, PRODH, PROK1, PROSER3, PROX2, PRPF19, PRR16, PRR18, PRRC2A, PRRT1, PRSS41, PRTFDC1, PRTN3, PSG6, PSMB1, PSMD11, PSMD7, PTCHD3, PTCHD4, PTCRA, PTGIS, PTGR3, PTH1R, PTOV1, PTPDC1, PTPN23, PTPN4, PTX4, PXDC1, QRFPR, QSOX2, RAB11FIP4, RAB15, RAB1B, RAB36, RAB3GAP2, RAB40B, RABEP2, RABGAP1L, RABL3, RADIL, RAET1G, RAI1, RALA, RALBP1, RALGAPA2, RANBP1, RANBP2, RAPGEF2, RARA, RASA2, RASA3, RASAL1, RASGEF1A, RASGEF1C, RASL10B, RASSF3, RB1, RBFOX3, RBL2, RBM3, RBM33, RBM46, RBMXL2, RBSN, RCN2, RCOR1, RDH8, RDX, REC114, REEP3, REEP5, REM1, REM2, RESP18, RETREG1, REXO1, RFTN2, RGL1, RGS14, RGS20, RGS7, RHBDL1, RHOD, RHPN1, RIMBP2, RIMS1, RIMS3, RIPOR1, RNASE10, RNASEH1, RNASEK, RND3, RNF168, RNGTT, ROR2, RORB, RP1L1, RPGRIP1, RPH3AL, RPL22L1, RPL37A, RPP25, RPS13, RPS3A, RRAGA, RRM2, RSAD2, RSPH3, RSPH9, RSPO1, RTF2, RTTN, RUFY2, RUNX1, RUNX3, RUVBL1, RXFP3, S100A10, S100A6, S1PR2, SACS, SAMD11, SAMD14, SART1, SBF1, SCAND3, SCGB1A1, SCLY, SCT, SDF2L1, SDHAF1, SDK2, SEC22A, SECISBP2L, SECTM1, SELENOO, SEMA5B, SEMA6B, SERINC5, SERPINA4, SERPINB5, SFRP1, SFRP4, SFRP5, SFSWAP, SFXN5, SGIP1, SGMS1, SGTA, SH2D4B, SH3GL1, SH3PXD2A, SH3TC1, SHANK1, SHB, SHC4, SHCBP1L, SHH, SHISA3, SHROOM3, SIAH2, SIAH3, SIPA1L3, SIX5, SKI, SKIDA1, SKOR1, SLC11A1, SLC12A7, SLC12A8, SLC13A4, SLC15A4, SLC17A2, SLC1A7, SLC20A2, SLC22A4, SLC22A8, SLC24A5, SLC25A2, SLC25A29, SLC25A30, SLC25A42, SLC25A46, SLC2A4RG, SLC30A3, SLC34A2, SLC35E1, SLC35F3, SLC37A1, SLC38A3, SLC38A8, SLC39A8, SLC41A1, SLC44A4, SLC51A, SLC5A1, SLC66A3, SLC67A2, SLC68A1, SLC6A11, SLC6A16, SLC6A17, SLC6A19, SLC6A2, SLC6A3, SLC8A2, SLC8B1, SLC9B2, SLC9C1, SLC9D1, SLCO4A1, SLFN12, SLFN13, SLFN5, SLIT1, SMG1, SMU1, SNAPC2, SNAPC5, SND1, SNED1, SNPH, SNTA1, SNTB1, SNTG1, SNTG2, SNX10, SNX22, SNX24, SNX25, SNX8, SOCS2, SORBS3, SORCS2, SORCS3, SORD, SOSTDC1, SOWAHA, SOWAHB, SOX5, SOX7, SOX8, SP6, SP7, SPAG5, SPART, SPATA18, SPATA21, SPDYC, SPDYE4, SPEG, SPG7, SPHK2, SPIB, SPMAP1, SPNS2, SPOPL, SPRN, SPTBN5, SQLE, SQOR, SRD5A2, SREBF2, SREK1IP1, SRMS, SRP14, SRPK1, SRPK2, SRRM3, SRSF8, SSC5D, SSR1, SSR3, SSTR2, ST14, ST3GAL2, ST6GALNAC2, ST8SIA1, STAC2, STARD10, STC1, STK10, STK24, STK25, STOX2, STX18, STX5, STXBP3, STXBP4, SUCLA2, SUCLG2, SUPV3L1, SUSD4, SVOPL, SYCE2, SYCP1, SYNE3, SYNGAP1, SYNGR2, SYT10, SYT11, SYT13, SYT8, TACC1, TAF3, TAF4, TAFA2, TAL1, TALDO1, TANGO2, TAP1, TARDBP, TASOR, TBC1D10A, TBC1D13, TBC1D16, TBCA, TBCD, TBKBP1, TBL3, TBX10, TBX15, TBX4, TCF25, TCHH, TCN2, TCP10L, TEK, TEKT3, TEKT4, TELO2, TENM4, TENT4A, TENT5A, TENT5D, TERB1, TEX261, TFAP2E, TFAP4, TFCP2L1, TFPI2, TGM3, TGOLN2, THEM4, THNSL2, THUMPD1, TIMM44, TIPIN, TLCD5, TLE4, TLR5, TLR9, TLX1, TM9SF3, TMCC2, TMED10, TMEM121, TMEM132B, TMEM132C, TMEM132D, TMEM150C, TMEM154, TMEM185B, TMEM190, TMEM216, TMEM220, TMEM242, TMEM26, TMEM260, TMEM278, TMEM37, TMEM45B, TMEM52, TMEM86A, TMTC1, TMTC2, TNFRSF10A, TNFRSF11A, TNFRSF12A, TNFRSF17, TNFRSF1B, TNK1, TNNC2, TNP1, TNP2, TNS1, TNS3, TNXB, TOGARAM2, TOMM22, TOP1MT, TOR4A, TP53AIP1, TPST1, TRADD, TRAPPC3, TRAPPC4, TREH, TRIM15, TRIM26, TRIM31, TRIM58, TRIP10, TRIP6, TRNP1, TROAP, TRPM2, TRPM4, TRPM5, TRPV2, TSBP1, TSEN54, TSHZ3, TSKS, TSNARE1, TSPAN18, TSPAN2, TSPEAR, TTC22, TTC28, TTC7B, TTC9, TTLL10, TTLL13, TTLL3, TUBA1C, TUBA8, TUBB, TUBGCP3, TUFM, TUSC2, TXLNB, TXNIP, TYK2, UBALD1, UBAP2, UBE2B, UBE2N, UBE2V2, UBE4A, UBXN10, UGGT2, UGT1A8, UGT2B7, UNC13A, UNC13B, UNC13D, UNC79, UPF1, USP19, USP31, USP35, USP36, USP7, UST, UVRAG, VAC14, VAMP3, VARS1, VENTX, VILL, VIPR1, VKORC1L1, VNN1, VPS18, VPS36, VPS52, VTI1A, VWA2, VWA7, VWC2L, WDFY4, WDR20, WDR27, WDR41, WDR48, WDR59, WFDC1, WHAMM, WIPF1, WNK4, WNT1, WNT10A, WNT5A, WNT7A, XKR7, XTBD1, XXYLT1, YWHAG, YWHAQ, ZBBX, ZBTB12, ZBTB35, ZBTB48, ZBTB9, ZC3H11A, ZC3H12D, ZC3H3, ZC3H4, ZC3H7A, ZCCHC14, ZCCHC24, ZDHHC17, ZDHHC21, ZDHHC24, ZFAND2B, ZFHX4, ZFP1, ZFP36, ZFP64, ZFP82, ZFPM1, ZFX, ZFYVE28, ZNF114, ZNF141, ZNF142, ZNF212, ZNF223, ZNF232, ZNF251, ZNF267, ZNF280B, ZNF304, ZNF322, ZNF346, ZNF362, ZNF417, ZNF423, ZNF431, ZNF445, ZNF485, ZNF486, ZNF492, ZNF517, ZNF532, ZNF574, ZNF578, ZNF592, ZNF609, ZNF624, ZNF695, ZNF71, ZNF732, ZNF735, ZNF738, ZNF75D, ZNF76, ZNF761, ZNF786, ZNF8, ZNF808, ZNF813, ZNF839, ZNF843, ZNF91, ZNF98, ZNHIT2, ZNHIT3, ZNRF1, ZPR1, ZSCAN1, ZSCAN12, ZSCAN5A, ZSCAN5B, ZSWIM5, ZZEF1

Column: DataSheet2.XLSX-Sheet1-Unnamed_5
Caption: (DhMLs) between humans and monkeys, which were distributed across the entire genome and included **2**  Click here for additional data file
Genes (1398): A4GALT, ABCA3, ABCB5, ABCB8, ABHD3, ABHD8, ABI2, ABI3BP, ABLIM3, ACADS, ACAT1, ACP7, ACSM1, ACSS3, ACTB, ACTG1, ACTL7A, ACTR3, ADAMTS17, ADAMTS2, ADAMTS7, ADAMTSL1, ADAMTSL5, ADAP1, ADARB2, ADCY4, ADCY8, ADCY9, ADGRA1, ADGRB1, ADORA2A, ADSS1, AFF1, AGAP3, AGAP5, AGBL1, AGBL2, AGBL3, AGBL4, AHDC1, AHNAK, AHNAK2, AHR, AHRR, AHSG, AIRIM, AKAP10, AKR1B1, AKR7A3, ALDH1A1, ALDOB, ALKAL1, ALLC, ALOX5, AMDHD1, AMOT, ANAPC4, ANAPC5, ANKDD1A, ANKK1, ANKRD10, ANKRD13A, ANKRD44, ANKRD46, ANKRD52, ANO7, ANXA8L1, APC, APOA4, APOC1, APOLD1, ARF6, ARHGAP21, ARHGAP23, ARHGAP35, ARHGEF3, ARID5A, ARL11, ARL8B, ARMC2, ARPC3, ARPP19, ARSG, ART3, ASAP1, ASB1, ASB18, ASCC2, ASGR1, ASPRV1, ATAD1, ATAD3B, ATG16L2, ATOH8, ATP11B, ATP8B3, ATP9B, AVL9, B3GNT2, B3GNT8, B4GALT7, BAG4, BAHCC1, BAIAP2L2, BAIAP3, BAMBI, BARX2, BATF, BCAM, BDKRB2, BGLAP, BLM, BLVRA, BMPER, BMS1, BNC1, BNIP2, BNIP3, BPIFC, BRCA2, BRSK2, BTBD3, BTN1A1, C1GALT1, C1R, C1orf21, C1orf56, C1orf87, C22orf31, C2CD4B, C2CD5, C3, CA3, CABLES1, CACNA1E, CALCB, CALM3, CALR, CALY, CAMKMT, CAMTA1, CAP2, CAPN15, CAPS2, CAPZA2, CARD14, CARD19, CARD6, CASTOR2, CAVIN3, CBX6, CCDC117, CCDC174, CCDC181, CCDC185, CCDC74B, CCDC85A, CCDC88C, CCER1, CCL16, CCL18, CCL21, CCNB2, CCND2, CCNG2, CCR1, CCSAP, CCSER2, CD302, CD52, CD8A, CDC42BPB, CDC42EP2, CDC42EP4, CDCA8, CDH13, CDH6, CDH8, CDKAL1, CDKN2AIP, CDPF1, CDX1, CELSR1, CELSR3, CEMIP, CEND1, CENPF, CEP135, CEP68, CEP72, CERS4, CES3, CFAP410, CFAP43, CFAP97, CFB, CFD, CFHR2, CGAS, CH25H, CHD5, CHMP2B, CHRM3, CHRNB1, CHST2, CHTF18, CIAO3, CIB3, CIITA, CIMIP1, CIMIP2C, CIROZ, CISD3, CLCN1, CLDN23, CLINT1, CLMP, CLNK, CLNS1A, CLOCK, CLPTM1, CMTM2, CNEP1R1, CNFN, CNIH1, CNOT12, CNTNAP2, CNTNAP5, COA7, COL21A1, COL23A1, COL24A1, COL4A2, COL8A2, COMMD8, COMP, COPRS, COPS3, CORIN, CORO6, COTL1, CPA2, CPLX1, CRBN, CRIM1, CRIP1, CRTAC1, CRTAM, CRYBG2, CSPG4, CSTPP1, CTCFL, CTHRC1, CTNNBL1, CTPS1, CUL9, CWF19L1, CYB5B, CYB5R1, CYB5R2, CYFIP1, CYP1B1, CYP2A13, CYP2W1, CYP4X1, DACT2, DAGLA, DBH, DBP, DCAF15, DCTN2, DDAH2, DDN, DDX21, DDX50, DECR1, DEDD2, DEF6, DENND1C, DENND3, DGCR6, DHX35, DIP2C, DISP3, DIXDC1, DKK4, DKKL1, DLAT, DLD, DLGAP2, DLX3, DLX5, DNAH11, DNAH12, DNAJA1, DNAJC14, DNAJC22, DNAJC27, DNAJC4, DNALI1, DNHD1, DOC2A, DOCK4, DOT1L, DRAXIN, DRC7, DRD4, DSCAML1, DSCC1, DTX1, DVL1, DYM, DYNC1H1, DYNC2I1, DYRK4, ECEL1, EEF1A2, EEF1AKMT1, EEF2, EEIG2, EEPD1, EFCAB8, EFEMP2, EFNA5, EFNB1, EFR3A, EGFL8, EGFLAM, EHD1, EHD2, EIF3A, EIF3L, EIF5A2, ELFN2, ELK3, ELL2, EMILIN2, EMILIN3, ENGASE, EOGT, EP400, EPHA10, EPHB4, EPOP, EPOR, EPS8L2, EPX, ERAL1, ERGIC1, ERI3, ERICH1, ERICH6, ERN2, ESAM, ESCO1, ESPN, ESRRG, ESYT2, ETF1, ETFB, EXOC3L1, EYA3, F13A1, F2R, FAAH, FAH, FAM110D, FAM131A, FAM168A, FAM171A2, FAM181B, FAM193A, FAM20C, FAM228A, FAM47A, FAM47C, FAM50B, FAM53A, FAM8A1, FAM90A1, FANCE, FANK1, FAR1, FASN, FATE1, FBL, FBRSL1, FBXL17, FBXL19, FBXL20, FBXO46, FCGBP, FDFT1, FDX1, FER1L5, FERMT1, FGD3, FGF10, FGF14, FGF22, FHIP1A, FIGNL2, FIS1, FLII, FLOT1, FLRT2, FLT3LG, FLYWCH1, FNIP2, FOS, FOXF1, FOXJ3, FRA10AC1, FRAT1, FREM2, FRG1, FSTL4, FTHL17, FUBP3, FUT1, FUT5, FXYD2, GAB2, GABBR2, GABRG3, GABRR2, GAD1, GALNT2, GALNT3, GALNT9, GAPDHS, GAREM2, GAS2L3, GAST, GATA5, GBP4, GCM2, GDA, GDF6, GDNF, GFRA3, GGA2, GGT1, GINS4, GIPR, GJA1, GJA5, GJD4, GLB1L3, GLCCI1, GLI3, GLIS3, GLS2, GMCL2, GMPR, GNA15, GNAI3, GNB3, GNGT2, GNPTAB, GOLGA3, GPAA1, GPATCH3, GPC5, GPR137B, GPR176, GPSM3, GPX6, GREB1, GREM2, GRID2IP, GRIK4, GRIN2C, GRIN2D, GRK7, GRM4, GSTO2, GTF2H4, GTF3C1, GTPBP4, GUCY1A2, GUSB, GXYLT2, H1-5, H2BC12, H2BC26, H2BC3, H3C8, H6PD, HAAO, HAPLN4, HARS2, HAS3, HAUS3, HBM, HCN4, HDAC4, HDIP1, HECTD4, HEMK1, HERC1, HERC2, HES2, HEXIM1, HEYL, HHEX, HIC1, HIC2, HID1, HLA-A, HLA-B, HLA-C, HLA-DQA2, HLA-G, HMG20B, HNRNPA0, HNRNPH1, HOXA3, HOXA4, HOXA6, HOXA7, HOXA9, HOXC11, HOXD11, HRC, HS3ST2, HSDL2, HSF2BP, HSPA12B, HSPA1L, HSPA2, HSPA4, HSPB6, HTR3C, HTT, HYAL1, ID2, IFITM1, IFNAR1, IFT140, IFT38, IFT52, IGDCC4, IGF2BP3, IGF2R, IGSF22, IGSF9B, IKZF1, IL12A, IL13RA1, IL17D, IL17REL, IL20RA, IL9, IMP4, IMPA2, IMPACT, INA, INO80E, INPP5A, IPO13, IPO5, IQCF5, IREB2, IRF8, IRS1, ISY1, ITGA11, ITGA5, ITGA8, ITGAE, ITPKB, IZUMO1, JAK2, JAKMIP3, JPH2, JPH3, JRKL, KANK3, KCMF1, KCNA6, KCNG2, KCNH4, KCNIP1, KCNJ3, KCNK1, KCNK4, KCNK5, KCNK9, KCNN3, KCNQ1, KCTD16, KCTD2, KCTD5, KDM1B, KDM4B, KEL, KHDC1, KHDRBS1, KIAA0513, KIAA2013, KIDINS220, KIF19, KIF21B, KIF5C, KIF7, KISS1, KLHDC4, KLHDC7B, KLHL20, KLHL24, KLHL29, KLHL33, KLK4, KMT5C, KPNA5, KRT12, KRT24, KRT76, KRT81, KRT86, LAMB2, LARS2, LCK, LEFTY2, LFNG, LGALS3BP, LGR6, LIAT1, LIMD1, LIME1, LIN28A, LIN7A, LIPE, LMBR1, LMF1, LMTK3, LMX1B, LOC728743, LOX, LOXHD1, LOXL1, LOXL3, LPAR3, LPCAT1, LRAT, LRFN2, LRIG2, LRP1, LRP5, LRRC14B, LRRC73, LRRK1, LRRN1, LSM7, LY75, LYL1, LYPD6B, LYSMD4, LZTR1, MACROD1, MAFK, MAGI2, MAGOH, MAML3, MAP2K6, MAP3K15, MAP3K7CL, MAP3K8, MAP4K3, MAP7, MAPK11, MAPK6, MAPRE3, MB, MBL2, MBTPS1, MC1R, MCC, MCF2L2, MCOLN2, MDC1, MDGA1, MDN1, MED11, MED9, MEIOC, MEOX2, MERTK, MESP1, MESP2, METTL14, METTL16, METTL5, MFSD2B, MGST2, MIA3, MICALL1, MIEN1, MIF, MISO1, MISP, MKRN1, MLLT1, MLLT3, MMP17, MMP25, MOB1A, MOGAT3, MON1B, MORN3, MPPED1, MPZL3, MRC2, MREG, MRM1, MROH6, MRPL27, MRPL28, MRPS2, MSC, MSI2, MST1R, MSX2, MT1X, MTA3, MTCL1, MUC2, MUCL3, MXRA5, MYADML2, MYBPC3, MYDGF, MYO15A, MYO15B, MYOM2, MYT1L, NACAD, NAGLU, NAGS, NAPB, NAT14, NAXE, NBPF1, NBPF15, NBPF3, NCAPG2, NCOA6, NDN, NDUFA10, NDUFA6, NDUFS4, NDUFS8, NELFA, NEO1, NET1, NEURL1, NFE2L1, NFIB, NGF, NHSL3, NID1, NIT2, NKAIN3, NKAPL, NKX6-1, NLGN1, NLRC5, NOL3, NOLC1, NOM1, NOTCH4, NPBWR2, NPEPPS, NPHP4, NPHS1, NPM2, NR1D1, NR2C2AP, NR4A2, NRBP2, NRF1, NRIP2, NRN1, NSA2, NT5C1A, NT5E, NTMT1, NTN1, NTNG2, NTSR2, NUCLEOLIN, NUDT10, NUFIP2, NUMBL, NUP210, NUTM2D, NXPH1, OAT, OBSL1, ODAD1, ODAD4, ODC1, ONECUT1, OPLAH, OR10A4, OR11H6, OR1B1, OR1J1, OR2L13, OR51T1, OR52N2, OR56A1, OSR1, OTOF, OTOP3, OTULINL, OTX1, OVCH2, P2RX1, P4HA3, PADI3, PAFAH2, PAGE3, PAIP2B, PARP11, PARP12, PARP8, PARVA, PARVB, PASK, PAWR, PAX9, PBX2, PBX4, PCNT, PCOLCE, PCOLCE2, PCP4, PCSK2, PDE6A, PDE6H, PDIA4, PDK1, PDX1, PDXDC1, PDZD2, PDZRN3, PEA15, PEAK3, PEAR1, PER2, PEX14, PEX39, PFDN1, PFDN4, PFKFB3, PFKP, PGAM2, PGCKA1, PGP, PGR, PGS1, PHACTR1, PHETA1, PHGDH, PIEZO1, PIEZO2, PIGS, PIK3AP1, PIK3CD, PIM3, PITPNM2, PITRM1, PITX1, PKD2, PLAC9, PLBD1, PLCB3, PLCG2, PLCL2, PLD4, PLD6, PLEKHA1, PLEKHA7, PLEKHS1, PLIN2, PLK1, PLPP7, PLXNA3, PLXNB2, PMF1, PMP2, PNOC, PNPLA3, PODN, POLA2, POLD1, POLE, POLR1E, POLR2D, POLR2E, POLR2J, POLRMT, POM121, POMK, POMP, PON3, POP7, POR, POU3F1, POU4F1, PPARGC1A, PPFIA3, PPIB, PPIP5K2, PPL, PPM1E, PPP1R12C, PPP1R16A, PPP1R2, PPP4R2, PPY, PRDM11, PRDM2, PRDM4, PRDM5, PRDM6, PREB, PRKCA, PRKCE, PRKCQ, PRKX, PRPSAP1, PRR14, PRR14L, PRRG4, PRRT1, PRRT4, PRSS22, PRSS23, PRSS33, PSCA, PSD, PSMD3, PSMD5, PSTK, PTAR1, PTN, PTPRE, PTTG1IP, PYGO2, QTGAL, R3HDM4, RAB11FIP2, RAB11FIP5, RAB26, RAB36, RAB38, RAB3B, RADIL, RAI1, RARA, RASA3, RASAL1, RASAL3, RASL10B, RASL11B, RASSF2, RAX2, RBAK, RBBP8NL, RBM11, RBM25, RBM33, RBM4B, RBMXL2, RBSN, RCN2, RCVRN, RELB, REM1, REM2, REXO1, RFFL, RFLNA, RGCC, RGPD1, RHBDL3, RINL, RIOK3, RIPOR1, RIPOR2, RLF, RMDN3, RND2, RNF126, RNF144A, RNF151, RNPC3, RNPEPL1, ROGDI, ROS1, RP1L1, RPA3, RPL10L, RPL19, RPS16, RPS19BP1, RPS21, RPS3A, RPS7, RRP15, RSPH9, RSPO3, RTF2, RTL4, RTN4R, RTN4RL1, RTN4RL2, RTP1, RTRAF, RUNX3, S100A11, SACK1B, SACK1D, SALL2, SALL4, SAMD5, SAMD9, SAMM50, SAV1, SAYSD1, SCNN1A, SCNN1B, SDCCAG8, SDE2, SDHAF1, SDHAF4, SDK2, SDR16C5, SDR39U1, SEC16A, SEC22B, SEC23A, SEC31B, SEL1L3, SELENOM, SELENOT, SEMA3D, SEMA3F, SEMA4B, SEMA5B, SERINC5, SERPINB6, SERTM1, SETD1A, SETD1B, SETD7, SFMBT2, SFRP2, SFRP4, SFSWAP, SFT2D2, SFXN5, SGCG, SH2B2, SH2D4B, SH3GL1, SH3RF1, SHANK1, SHANK2, SHCBP1, SHROOM1, SIAH3, SIK3, SIPA1, SIX2, SKOR1, SLAMF1, SLC12A7, SLC12A8, SLC15A4, SLC16A14, SLC18A2, SLC1A7, SLC22A5, SLC25A20, SLC25A46, SLC27A4, SLC29A3, SLC2A14, SLC2A5, SLC2A9, SLC30A10, SLC33A2, SLC35B4, SLC35E1, SLC35F3, SLC37A1, SLC38A2, SLC44A4, SLC6A9, SLC7A2, SLC9A8, SLC9C1, SLFN12, SLITRK5, SLX9, SMCR8, SMIM11, SMIM20, SMIM24, SMNDC1, SMYD5, SNAPC1, SNX22, SNX29, SNX8, SNX9, SORCS2, SORD, SOWAHA, SOX1, SOX18, SOX8, SP5, SPACA1, SPEF1, SPIDR, SPINDOC, SPIRE2, SPOCK1, SPOUT1, SPRED1, SPRYD3, SPTB, SPTBN1, SPTBN4, SQOR, SRCAP, SRCIN1, SRGAP1, SRP68, SRPRB, SRRM3, SRSF7, SSBP2, SSU72, ST14, ST8SIA1, STAC, STAC2, STARD10, STIP1, STK10, STK17B, STK32B, STN1, STRA8, STRIP1, SULT2B1, SVIL, SWAP70, SWSAP1, SYDE1, SYN3, SYNGR3, SYNJ2, SYT16, SYT5, TACR3, TAF10, TAMALIN, TAMM41, TAP1, TARBP1, TARM1, TBC1D10A, TBC1D20, TBC1D22A, TBC1D8, TBCD, TBX15, TBX6, TCF7, TCN2, TEAD2, TELO2, TENM2, TENM4, TEX2, TFCP2, TFCP2L1, THAP12, THSD4, THUMPD1, TIGD2, TIGD3, TIMCC, TIMM17A, TIMMDC1, TIMP2, TIPE3, TJP2, TLL2, TLR5, TMC1, TMC2, TMED1, TMEM101, TMEM121, TMEM132D, TMEM143, TMEM154, TMEM160, TMEM161B, TMEM167B, TMEM168, TMEM175, TMEM184C, TMEM185B, TMEM216, TMEM222, TMEM242, TMEM243, TMEM250, TMEM263, TMEM52, TMEM63B, TMEM9, TMEM97, TMPRSS9, TMTC1, TNF, TNFRSF10A, TNFRSF10D, TNFRSF1A, TNNI3, TNPO2, TNXB, TOP3B, TOPAZ1, TOR1B, TOR3A, TOR4A, TOX, TP53I13, TPCN2, TRA2A, TRABD2A, TRADD, TRAIP, TRAM2, TRAP1, TREH, TRIB3, TRIM22, TRIM25, TRIM27, TRIM65, TRIM71, TRIM8, TRMT11, TRPM1, TRRAP, TSBP1, TSKS, TSLIG3A, TSNARE1, TSPAN5, TST, TTBK1, TTC23L, TTPA, TUBB, TUBGCP3, TYK2, UBE2O, UBE2S, UBR2, UBTD1, UBXN4, UCP1, UGT2B7, ULBP3, UNC5B, UNC5CL, UNK, UPK1B, USE1, USP10, USP29, USP49, UST, UTP18, UTP25, VANGL1, VARS1, VASP, VAX2, VGLL3, VGLL4, VIPR1, VPS37C, VPS37D, VPS53, VRK1, VSTM2A, VSX2, VWA7, WASF2, WBP1, WDR27, WDR38, WDR55, WDR74, WDR97, WFDC2, WHAMM, WNK4, WNT10A, WNT4, WNT5A, WNT7A, WNT8B, WSB2, WWP2, XAGE5, XIRP1, XPO5, XYLT2, YES1, YIPF6, YY1, ZAR1, ZBTB12, ZBTB32, ZBTB44, ZBTB9, ZC2HC1A, ZC3H11A, ZC3H12D, ZC3H18, ZCCHC14, ZCCHC8, ZDHHC19, ZDHHC20, ZDHHC5, ZFHX4, ZFP41, ZFP42, ZFP82, ZFP90, ZGRF1, ZHX2, ZNF101, ZNF132, ZNF14, ZNF148, ZNF235, ZNF282, ZNF311, ZNF337, ZNF341, ZNF346, ZNF423, ZNF460, ZNF485, ZNF487, ZNF496, ZNF501, ZNF503, ZNF526, ZNF563, ZNF578, ZNF622, ZNF697, ZNF713, ZNF721, ZNF740, ZNF747, ZNF749, ZNF768, ZNF773, ZNF776, ZNF783, ZNF787, ZNF791, ZNF793, ZNF808, ZNF827, ZNF845, ZNHIT1, ZPR1, ZSCAN20, ZSWIM8, ZYG11B
